Source: Rummagene, which extracts columns of genes from supplementary tables. Genes are given as human symbols even where the study used another organism, and not in the table's order.

Genes (154): ZMYND8, TGFBR1, ZFYVE9, MAP3K3, TASOR2, ZFP1, FOXO1, RPS6KB1, SECISBP2L, PTPN23, SLC2A1, ADD3, PPP3CA, C9orf72, ANKRD28, HMGB1, CLOCK, SMAD5, DNAJB9, KIF5B, C5orf24, ACTN4, COL5A2, MAP3K7, MEF2C, SLC7A11, RICTOR, ZCCHC14, CTNNBIP1, SP3, IRS1, PTBP2, FLI1, CCNT2, MARCKS, PHACTR2, PHF19, DDX3X, MYO6, KAT2B, MYO5A, ZNF217, LMO2, APC, RHOB, SERPINE1, SMAD3, RGL2, TAB2, CHST10, ITGB8, IGF1R, GFI1, MTMR9, F3, HSP90B1, RREB1, CORO1C, BMAL1, STRN3, ZBTB44, ACTB, ARL6IP5, ECT2, ULK2, ADAM17, TSEN34, PRDM1, SRGAP1, RTKN, TPM3, INPP5A, PDGFD, CLINT1, MRFAP1, RRAS2, FOXN2, CBFB, TIPARP, ERG, PSMB5, NRAS, USP6NL, MORF4L2, NHLH2, HNRNPA0, IPMK, SERINC5, TAOK1, SMARCD1, RBM27, WASL, HMGA1, CLTA, BACH1, PLEKHM3, SYPL1, IVNS1ABP, ABRACL, AP1G1, TWF1, GOLGA1, BOD1, DUSP6, HECTD1, ABHD17C, SLC37A3, TGFBR2, PLAGL2, FBXO3, AFF1, TNRC18, TMEM167A, MAPK7, KLF5, FSCN1, EML4, KIF21A, SMG1, STAM, TFG, COL1A1, MBD6, GBP6, TMEM59, LCOR, FOXO3, MYRF, FBXW7, ARF6, NFIA, FNDC3A, ROCK2, AKT1S1, ITGAV, IL6ST, CPEB2, SIK1, ARL15, SAMD8, TNKS, ANGPT2, PAX6, SLC35F5, MEST, NEDD9, IGFBP5, NUFIP2, SARM1, KRAS, CTNND1, FNDC3B, KAT7, GXYLT1
Column: 438_2025_2241_MOESM1_ESM.xlsx-Supplementary_Table_4-Unnamed_1

Paper: PMC11933197
